Paper: PMC5019950
Source: Rummagene, which extracts columns of genes from supplementary tables. Genes are given as human symbols even where the study used another organism, and not in the table's order.

Column: NIHMS788970-supplement-1.xls-Sheet1-Unnamed_6
Caption: Arabian Peninsula (AP, 214 samples), and Persia and Pakistan (PP, 168 samples) (Fig. S1, **Table S1**)
Genes (277): ABCA10, ABCA2, ABCB6, ABCC12, ABCC3, ABI3, ACIN1, ACOT4, ADAM8, ADGRE2, AFF3, AGAP6, AGAP9, AHCYL2, AJM1, ALPK2, ANGPTL8, APOL3, AQP12A, ARL6IP4, ASB15, ASIC3, ASPH, ATF7IP2, ATXN2, AXDND1, BCAM, BTNL8, C11orf21, C17orf58, C1QTNF12, C1orf174, C20orf141, C21orf58, C2CD4B, CACNA1G, CASP4, CASP8AP2, CCDC154, CCDC181, CCDC60, CCDC66, CCDC7, CD36, CDC20B, CDC25C, CEL, CFHR1, CFHR2, CGB1, CLEC18B, CNNM1, CNTNAP3B, COL6A5, COL9A2, COL9A3, COXFA4L3, CPA4, CRACDL, CTAGE9, CTBP2, CTSE, CYBA, CYP2R1, CYP4F3, DMRTA1, DNAH7, DNAH8, DPH7, DRD4, DSP, EFCAB13, EGF, EHHADH, ELOVL5, ENDOG, ENTHD1, EPS8L1, FAM32A, FAM81B, FBXW12, FCGBP, FLG, FMNL2, FOXD2, FRMD4A, GDF6, GGT6, GIMAP8, GJD4, GLMP, GOLGA6D, GP1BA, GPRC6A, GRK3, GRK4, HAS1, HCK, HCN4, HLA-DRB5, HNRNPA1L2, HORMAD2, HRNR, HSPB9, HYI, IKBIP, IL17RC, INPPL1, KANK3, KBTBD11, KCNRG, KIR2DL1, KIR2DL3, KLHL33, KLRD1, KMT2A, KRT77, KRTAP4-7, LAG3, LCE3C, LCP2, LGALS12, LILRA3, LRRC37A2, LRRC66, LRRIQ1, LRTM3, LYZL2, MAGI2, MARCHF9, MARVELD3, MCEMP1, MIB2, MICA, MICAL3, MMP8, MTX1, MUC4, MYLK4, NANOS1, NAT14, NBPF11, NBPF8, NCAM1, NFKB2, NFRKB, NOTCH4, NPIPB5, NRG3, NUTM2F, OLIG1, ONECUT3, OPRM1, OPTN, OR10Z1, OR13D1, OR2AG2, OR2G6, OR2M4, OR2T12, OR2T27, OR2T35, OR4A5, OR7G3, P2RX6, P3H2, PABPN1, PCDHGA10, PDCD1LG2, PDE4D, PIF1, PKM, PLEC, PLPP2, PNPLA7, POLN, POLQ, POLR2J2, POM121C, POTEH, PRB2, PRDM13, PRRC2C, PRXL2A, PSG4, PSG6, PSG9, RASL10A, RASSF7, RBL1, RESP18, RGPD3, RGPD4, RHD, ROCK1, RP1L1, SCAF1, SCN7A, SDSL, SEMA4C, SERPINA9, SH3BP1, SH3PXD2B, SIRPB1, SKIDA1, SLAMF9, SLC12A5, SLC17A9, SLC25A41, SLC28A1, SLC33A2, SLC5A4, SLC5A9, SNX18, SNX30, SOX1, SOX8, SPATA31A1, SPDYE1, ST6GALNAC2, STBD1, STRN3, SUCNR1, SYDE2, SYNE2, TAS2R10, TAS2R7, TAS2R8, TBC1D3B, TCAIM, TCHH, TEX44, TGFBI, TM4SF19, TMEM80, TNK2, TOR3A, TPGS2, TRAPPC10, TRIM49C, TRIM64C, TRIOBP, TUB, TUBD1, TVP23C, UBA7, UGT2B10, UGT2B17, UPF3A, USF2, VIT, VSX1, VWA5B1, WASHC2C, WDR33, XKR7, ZNF227, ZNF280A, ZNF408, ZNF442, ZNF467, ZNF469, ZNF519, ZNF527, ZNF552, ZNF559, ZNF573, ZNF587, ZNF623, ZNF683, ZNF703, ZNF705G, ZNF814, ZNF837, ZNF844, ZNF845, ZNF99
